Source: Rummagene, which extracts columns of genes from supplementary tables. Genes are given as human symbols even where the study used another organism, and not in the table's order.

Genes (20): AKT3, ARAF, CSNK1A1L, DVL1, EGFR, GRB2, HRAS, IGF1R, KEAP1, LEF1, MAP2K1, MET, NFE2L2, PIK3CA, PLCG1, PRKCA, RB1, SHC2, TP53, WNT16
Column: molecules-28-04541.nxml--Gene; molecules-28-04541.pdf-9-Gene
Caption: value of all the measurements, as well as a significant node in the network (**Table 5**)  The results of threshold parameter values of the human hepatocellular carcinoma network analysis. ×10−16SHC2IGF1RLEF1CSNK1A1LDVL1PLCG1PRKCATERCEGFRHRASARAFGRB2WNT16RB1METPIK3CAC05981NFE2L2AKT3MAP2K1TP53KEAP1

Paper: PMC10254626
